Paper: PMC12207149
Source: Rummagene, which extracts columns of genes from supplementary tables. Genes are given as human symbols even where the study used another organism, and not in the table's order.

Column: jitc-13-6-s001.pdf-1-Antigen_marker
Genes (13): CD14, CD69, ANPEP, THY1, CD34, CD19, CD8A, NCAM1, PTPRC, KIT, CD38, CD33, CD4
